Gene lists read by software from the paper's tables and supplementary files (Rummagene). Names were converted to human gene symbols, whatever the organism studied; row order is not kept.

Genes (5): ALOX12 ALOX12B ALOX15 ALOX15B ALOXE3
Column: v1.xml-Table_1-Abbreviation

Paper: PMC3012140
